Gene lists read by software from the paper's tables and supplementary files (Rummagene). Names were converted to human gene symbols, whatever the organism studied; row order is not kept.

Genes (19): FAU HTR1E PSMD1 RPS13 RPS15 RPS16 RPS17 RPS18 RPS19 RPS20 RPS21 RPS23 RPS24 RPS25 RPS26 RPS27 RPS28 RPS29 RPS5
Column: gnaf088_suppl_supplementary_appendixs.docx-2-

Paper: PMC12086065
